Gene lists read by software from the paper's tables and supplementary files (Rummagene). Names were converted to human gene symbols, whatever the organism studied; row order is not kept.

Genes (5): GNAT2, GNG10, KCNV2, RBP1, RGR
Column: 41598_2020_Article_64429.nxml--Most_similar_ORF
Caption: While false positive results are common in Y**2**  List of potential ErCry4 interaction candidates resulting from a current screeningGNAT2LWSGNG10RBP1RGRKCNV2

Paper: PMC7193638
